Paper: PMC3942057
Gene lists read by software from the paper's tables and supplementary files (Rummagene). Names were converted to human gene symbols, whatever the organism studied; row order is not kept.

Column: 1755-8794-7-11-S4.docx-0-Unnamed_0; 1755-8794-7-11-S3.docx-0-Unnamed_0
Caption: cell carcinoma (HNSCC #1), lung adenocarcinoma (LUAD #3), and squamous cell lung cancer (TCGA_SQCC #**4**)  Additional file 4: Table S3Mutation burdens (C → T and C → G in the TCX context) versus expression changes of the APOBEC family genes in samples with ≤ 200 mutations per exome  Click here for file
Genes (10): APOBEC1, APOBEC2, APOBEC3A, APOBEC3B, APOBEC3C, APOBEC3D, APOBEC3F, APOBEC3G, APOBEC3H, APOBEC4
